Paper: PMC11582613
Gene lists read by software from the paper's tables and supplementary files (Rummagene). Names were converted to human gene symbols, whatever the organism studied; row order is not kept.

Column: 41514_2024_180_MOESM1_ESM.pdf-0-Unnamed_1
Genes (21): FZD10, TRIM58, USP34, TTN, PLBD2, UNC80, TRIM37, PXDNL, KIF15, MYO5B, CDH23, USH2A, PHKB, ADAMTSL1, TRPS1, LMF2, ZFYVE28, PCDHGA7, TRIM71, PALMD, NCOR2

Column: 41514_2024_180_MOESM1_ESM.pdf-0-Unnamed_4
Genes (21): BRWD1, DNAAF9, PRRC2C, FCRL3, SRCAP, IFT140, HAS1, DPYSL4, SIM1, TMT1B, ACLY, ERBB2, NUDT22, RASA1, DNAH11, OCM2, LRIG3, UTP20, SLC35G5, NNT, PLA2R1

Column: 41514_2024_180_MOESM1_ESM.pdf-1-COL11A1
Genes (23): CD22, ITGA6, APOE, TRPM8, NHSL1, LRIG1, OBSCN, RGS12, CELSR1, CEP164, ANKRD26, MYBBP1A, CNGA4, SYNE2, MCM2, DOT1L, NEB, RHBDL3, EPS8, PREX2, FRMD6, HEATR1, ABCA7

Column: 41514_2024_180_MOESM1_ESM.pdf-1-PLEKHH3
Genes (23): CACNB3, SMYD1, GEMIN4, DAPK2, CDK5RAP2, FBXW8, GANAB, CHIA, PCDHGA6, SLAMF8, PLXNB1, DCHS2, LOXL1, FAT1, SLC35A1, SPTB, ITGA7, NOC3L, MB21D2, BSN, KIAA0825, SUGP2, KIDINS220

Column: 41514_2024_180_MOESM1_ESM.pdf-2-RAD54B
Genes (23): ZNF846, FLG, TEP1, KRT77, MRPS18B, SORL1, MSLN, CPOX, NDUFA9, TTC28, FRY, ZNF804A, SIGLEC1, EHMT1, PCDHA10, MUC5B, FANCI, NRXN3, LAMA5, PXN, PTPN21, ST6GALNAC5, TIMELESS

Column: 41514_2024_180_MOESM1_ESM.pdf-2-RAB44
Genes (23): DNAH9, ANKRD55, ADAMTS1, SEC24B, CDHR2, RP1L1, LMO7, UMODL1, LTBP2, DDR1, PARD3, IL17REL, MYPN, DOCK8, TRPM1, TUBE1, SLC35B2, MPDZ, CUX2, GABRR2, CAPN12, CPS1, CAGE1

Column: 41514_2024_180_MOESM1_ESM.pdf-3-WDFY3
Genes (23): SYT12, DNAH3, ZNF683, EFCAB7, MAMDC4, WDFY4, ZNF77, MYOCD, CLDN14, KRT72, BTN2A1, DIS3, DNAH10, SIPA1L3, UBE2O, ADAMTS9, ROCK2, MUC16, RUSC2, CEP250, GADD45GIP1, DNAH5, ATP12A

Column: 41514_2024_180_MOESM1_ESM.pdf-3-MTHFSD
Genes (23): HTR1A, APOB, ARHGEF18, PRDM15, DUSP29, DRC5, KALRN, PRR14L, LAMA1, AMBRA1, PEG3, CDC25B, FSCN2, HPS6, MAML3, DOCK5, HLA-C, TRRAP, MRPL55, CACNA1A, CDH24, ARHGEF11, COL27A1

Column: 41514_2024_180_MOESM1_ESM.pdf-4-CSMD2
Genes (23): EPB41L2, BAZ1B, GAS2L2, HAL, ZRANB3, WLS, ENDOU, SEC31B, SYCP1, LRRIQ1, ADAMTS7, NGDN, NPHS1, SLC12A3, AGBL5, KIF16B, CROCC, AKAP13, TJP2, RLF, FPGT, MYOM3, TMPRSS9

Column: 41514_2024_180_MOESM1_ESM.pdf-4-TGM4
Genes (23): KIF20B, MGA, KAT6A, KRTAP10-9, DPYSL3, FBXO40, SEC24C, MYBPC3, LAMA4, THADA, HELZ, USP54, TRIM47, SMG1, GAB2, ZNF423, TULP4, PCSK9, ITSN1, SYTL2, FREM2, VAT1L, DCT

Column: 41514_2024_180_MOESM1_ESM.pdf-5-FAM91A1
Genes (23): KNG1, EVPL, ASTL, STARD9, SAXO6, ZNF629, DNAH14, SLITRK5, ITGB8, MYOM2, AP4B1, HIVEP3, SLC7A2, MICALL2, CILP2, GEMIN5, ZNF839, PYROXD2, DNAH17, TRAK1, ATG16L2, SLC75A1, HES7

Column: 41514_2024_180_MOESM1_ESM.pdf-5-ABCC2
Genes (23): TG, PDCD11, AMZ1, ARHGEF17, BRD10, OBSL1, SPATA20, OR7G1, ANKRD29, BIRC6, LAMP3, PRX, ATP8B3, EPN1, ZDHHC6, DPH1, FSIP2, VGLL2, TPR, PIK3C2B, ACSM4, SLC27A4, ABCC11

Column: 41514_2024_180_MOESM1_ESM.pdf-6-DLG5
Genes (22): EMILIN1, LRP2, CARD11, RRN3, EXT2, H3C1, DPY19L1, FBXL6, UPK2, PCLO, RIC8A, COL24A1, CEP290, CELSR2, ARHGEF40, TNRC6C, ZMYM5, FLNB, PFAS, EGFR, LRPPRC, CACNA1D

Column: 41514_2024_180_MOESM1_ESM.pdf-6-SCN9A
Genes (23): ZNF737, MRC2, TRIM65, COL2A1, CC2D2A, ATMIN, HSPG2, ASB14, MFAP3, ZNF726, PLB1, MUC6, DMBT1, HPGDS, LAMB2, ZNF391, BACH2, VWF, FHIT, SEZ6L2, CROT, SNX21, EPS8L3

Column: 41514_2024_180_MOESM1_ESM.pdf-7-DNAH2
Genes (23): KYNU, KRT73, SCARF1, MYLK, KDM6B, TNN, WDR20, TBKBP1, NPC1L1, NOC4L, HPS3, FER1L5, EVC2, CILP, APLP2, POLN, MPHOSPH10, PPFIA2, NUP98, MYH1, ACACB, SCN10A, PPL

Column: 41514_2024_180_MOESM1_ESM.pdf-8-KIF21A
Genes (23): LIMD1, CLK3, MYO9A, GLIS3, MYO7A, UNC13B, UBAP2, TIMD4, CHRM2, REV3L, MMRN2, CDHR1, PKHD1, TMEM143, MACF1, HELLS, VPS13D, HPR, BCAM, LRP4, SSC5D, SYTL3, SHANK1

Column: 41514_2024_180_MOESM1_ESM.pdf-8-XPO7
Genes (23): GMPR, MYOF, COBLL1, PRUNE2, ZFPM1, DMXL1, RALGAPA2, ABCA2, UGGT1, FGGY, SCAF4, PCNT, ERCC6, SIPA1L2, PLCE1, ARHGAP33, ABCC6, RECQL4, PP2D1, RBM34, FCHO1, TCF7, TMPRSS7

Column: 41514_2024_180_MOESM1_ESM.pdf-9-SERPINF1
Genes (23): ASPM, CDH1, ERCC5, NEFM, PLXNA4, SKIC3, MS4A18, SCN11A, CYP2A13, KRT17, PKD2, KIF12, MAP1B, CMA1, TMEM139, LRCH3, ZAR1, MAN2A1, TNRC18, BIVM-ERCC5, DISP1, MIIP, AP1G2

Column: 41514_2024_180_MOESM1_ESM.pdf-9-DAAM2
Genes (23): DNAH8, MMP14, TMEM43, BAZ2A, BCHE, KRTAP5-6, KLK10, PLA2G4B, GPR162, FASN, ROR2, PLCB2, POGLUT1, LIPJ, DSCAM, SNX9, ZNF879, AGTPBP1, CIROZ, ZSWIM4, TROAP, RHBDF2, CHTF18

Column: 41514_2024_180_MOESM1_ESM.pdf-10-UHRF1BP1
Genes (23): HIPK4, RPS6KB2, UTRN, SH3TC1, ZNF318, EDEM3, MTMR11, RNF43, NTNG1, SETD6, FLNC, ZNF845, FILIP1L, SBF2, ROBO3, CAMTA1, HR, FZD6, ROS1, LARS1, KANK1, CDKL4, UNC45B

Column: 41514_2024_180_MOESM1_ESM.pdf-11-LRRIQ3
Genes (23): GALC, NCKAP5, PIEZO1, CACNA1S, MYO15A, NFX1, SLC5A4, SETMAR, TLN1, ERBB3, EPRS1, PCDHGB6, MAP1S, IQGAP1, GSDMA, OTOG, ZSCAN29, WDR11, PPIC, ABI3BP, SPTBN5, ABCA8, TDRD6

Column: 41514_2024_180_MOESM1_ESM.pdf-11-SPTAN1
Genes (23): CAND2, THSD1, ROBO1, OVCH1, ZNF525, HLA-F, DCC, AUTS2, LTB4R2, TGFBR2, UBA7, ZNF729, WDR90, CTSB, PRDM10, EML3, ZNF16, DQX1, GNA15, POSTN, CASP14, OR6S1, FUT5

Column: 41514_2024_180_MOESM1_ESM.pdf-12-KNDC1
Genes (23): FAT3, MYH9, AHNAK2, FCN1, MTPAP, ABCA4, UBR1, CDAN1, CADPS, PCDH8, MCTP2, ESYT2, RYR2, NEDD4, ADAM7, SHANK2, CHST12, COL20A1, CNR1, ENTPD1, GPATCH8, ASTN2, CNGB3

Column: 41514_2024_180_MOESM1_ESM.pdf-12-STAB2
Genes (23): STAB1, BNC1, PRPH, NUP214, ACVR1C, OR5K3, SRSF4, GRIN3B, SKA3, SIGLEC11, SNAPC4, DCBLD1, TNXB, SLCO6A1, GFM2, ANKRD31, HIVEP1, C14orf180, MYH7B, KIF26A, NOP14, CCDC66, MYOG

Column: 41514_2024_180_MOESM1_ESM.pdf-13-ZNF99
Genes (23): MOAP1, RASA3, PCDH1, ZNF469, APIP, OR4E1, CASC3, TTC3, PIGS, RBM28, SRRM2, GLIS1, DPP7, RSF1, CFAP96, PTPN13, PKD2L1, MAN2A2, SUSD2, TXNDC2, TTC24, SYTL1, DSPP

Column: 41514_2024_180_MOESM1_ESM.pdf-14-MAP3K8
Genes (23): LCOR, ABCC3, SPG11, SIGLEC15, DSP, LRP1, COL6A2, MYH8, SLC27A3, FRZB, SIRT3, SMTN, ZFYVE16, DCHS1, TEKT3, IL11RA, RBM15B, KIF4B, DNMBP, OR8K5, SLC1A7, DENND2C, PABPN1L

Column: 41514_2024_180_MOESM1_ESM.pdf-14-UGT1A4
Genes (23): ABCA10, IGDCC3, ZNF408, FREM1, PCDHA8, PDZD2, EPB41, COL6A3, PCDHGA5, AHNAK, DDX55, PDLIM2, HAUS6, ABCB5, MORN1, TAF1L, NID1, WFS1, IGSF10, ELMO1, BPIFC, USP43, MEGF8

Column: 41514_2024_180_MOESM1_ESM.pdf-15-TEKT2
Genes (23): PLEC, TULP2, FOXS1, RAPH1, TNK2, LTK, FAM20C, TMPRSS5, MIA2, NLRP14, ALPK3, MCM3AP, TUBGCP6, NFE2L3, CABIN1, FBN3, CCDC158, VCAN, STXBP5L, ZNF571, EPPK1, OR4B1, HSF5

Column: 41514_2024_180_MOESM1_ESM.pdf-15-OR4A15
Genes (23): SEMA5B, PLEKHA6, PPP2R3A, ATP10B, GCKR, BFSP2, MPL, CUBN, ZNF880, DGCR8, ZNF792, LRRC66, PRRC2B, CELSR3, ZP4, BRSK2, LRRC46, KARS1, SEMA4G, HRNR, HMCN1, KIRREL2, ABCC4

Column: 41514_2024_180_MOESM1_ESM.pdf-16-FIGN
Genes (23): NRXN1, EVC, ZDBF2, PTK6, UNC13D, POPDC2, PPFIA4, DZIP1, PLIN4, RGS14, KRI1, CEP19, BRD8, OR6P1, ZNF333, KEL, AGL, CGN, CSPP1, SIGLEC10, FAM131C, UBR4, RNPEPL1

Column: 41514_2024_180_MOESM1_ESM.pdf-16-IRX4
Genes (23): CASZ1, ADAMTSL4, COL9A2, DYSF, CNTN6, SPHKAP, FADS6, SLIT3, CPNE5, MSH4, MCM8, PLCG1, RNF17, PTCH1, FZD4, DICER1, DCDC1, COL28A1, ENAM, PKHD1L1, LYAR, CYP2A7, PRODH

Column: 41514_2024_180_MOESM1_ESM.pdf-17-KIF7
Genes (23): ZNF862, ZFYVE19, PNPLA7, FRYL, ITIH3, NUP188, UTP3, SLC5A6, GBF1, SLC9A9, DDI2, SYNJ2, SPTBN2, CEP20, KBTBD13, ABCF3, SORCS2, LOXHD1, LRP3, ACO1, MYO18B, SYNE1, OPLAH

Column: 41514_2024_180_MOESM1_ESM.pdf-17-MAP1A
Genes (23): TXLNB, ST18, HLA-DMA, PROM1, CACNA1C, MUC17, ADCY10, NEBL, C4orf50, SART1, MYO3B, RTN1, MLLT10, LAMA2, SLC38A12, MEA1, ZNF534, COL4A2, ARID3C, ADIPOQ, LILRB2, LRRC39, PTGIR

Column: 41514_2024_180_MOESM1_ESM.pdf-18-MCM5
Genes (6): ATP10D, JAG1, PACSIN2, PIWIL2, SLC9D1, RREB1

Column: 41514_2024_180_MOESM1_ESM.pdf-18-C7orf31
Genes (6): CMYA5, MNMIP1, TMEM54, CAPRIN2, URB2, CPZ
